Gene lists read by software from the paper's tables and supplementary files (Rummagene). Names were converted to human gene symbols, whatever the organism studied; row order is not kept.

Genes (37): ALG6 ATG2B ATP4B CLIC4 CLPTM1 CPNE8 DGAT1 DMXL1 FAM8A1 FRYL HDX IRS4 KATNAL2 KDM5B LTN1 MAN1B1 MEIS2 MMS22L MT1B NFATC1 NFRKB NPEPPS OR4C15 PGK1 PLEKHA5 PWP2 SEC63 SLC14A2 SLC19A3 TBC1D1 TBL3 TMBIM4 TNS3 TRPM2 UNK ZNF547 ZNF717
Column: Table_1.DOCX-0-Gene
Caption: Click here for additional data file

Paper: PMC6102505
